Paper: PMC11508069
Gene lists read by software from the paper's tables and supplementary files (Rummagene). Names were converted to human gene symbols, whatever the organism studied; row order is not kept.

Column: pcbi.1012527.s001.xlsx-E_Axial_top_500-Overlapped_Gene
Genes (177): ABCC4, ABHD12, ACAD11, ADAMTS12, ADAMTS3, ADRA1A, AEBP2, AHNAK, ALDH1A2, AMPH, ANKS1B, ANO2, ARHGAP24, ARHGAP26, ARIH1, ARL9, ATP8A1, BABAM2, C6orf118, CACNA2D3, CCDC91, CCSER1, CD33, CDH23, CFAP251, CHCHD6, CHN2, CLNK, CNIH3, CNTN6, COL25A1, COL4A2, CSMD1, CTNNA2, CTNNA3, CYP2C9, CYP4Z1, DAPK1, DCAF16, DCN, DHX16, DLGAP1, DLGAP4, DNMBP, DPP10, DPYS, DSCAML1, DYM, ECHS1, EGF, EGFLAM, ETFA, FARS2, FBH1, FHIT, FMO2, FOXN3, FRY, FTO, FUBP3, GALNT13, GALNT17, GNAL, GOLGA8A, GOLGB1, GPSM3, GRM1, HLA-DOB, IL31RA, IQCJ-SCHIP1, KALRN, KAT6B, KAZN, KCNA2, KCNIP1, KCNIP4, KCNQ3, KCNQ5, KCNS3, KIAA1328, KLHDC4, KPNA7, LARGE1, LRMDA, LYRM7, MAGI1, MAP2, MAPK4, MAST4, MATN2, ME3, MECOM, MEGF6, MRPS27, MSX2, MTHFD1L, MYO1B, MYOCD, MYT1L, NCKAP1, NECAB2, NRXN3, NTN1, OIT3, OSBPL2, PAPSS2, PAXBP1, PCP4, PGCKA1, PHLDB2, PIK3CA, PLCB1, PLEKHA5, PLPP3, PPP2R2B, PPP2R5E, PRKCE, PRKCH, PRKG1, PRMT3, PRPSAP2, PTCD3, PTPRD, RBFOX1, RBFOX3, RBM39, RC3H1, RFX3, RLF, RNF130, ROR1, SGCZ, SHISA9, SLC12A1, SLC22A16, SLC25A18, SLC25A21, SLC25A31, SLC30A10, SLC5A11, SLC5A7, SLC6A13, SLC7A13, SLC8A1, SLCO1B1, SNX6, SP100, SPATS2L, SRRT, STK38L, STX8, SVOPL, TAF1C, TBC1D22A, TMEM132C, TMTC2, TNNT3, TNS1, TPRG1, TRAPPC9, TRMT9B, TSHR, TTLL2, TYW1, USP32, VPS35L, WDR27, WNT3A, WWOX, XKR3, ZBTB7C, ZEB1, ZMYM4, ZNF365, ZNF735, ZNF839, ZSCAN30

Column: pcbi.1012527.s001.xlsx-F_Coronal_top_500-Overlapped_Gene
Genes (165): ACAD11, ADAM12, ADAMTSL1, ADCY2, AHCTF1, AKAP6, ALDH1A3, ANK2, ANKFN1, AP1S3, ARHGAP24, ARIH1, ARL6IP6, ASTN1, ATP10B, BABAM2, BICD1, BMP7, BNC2, BUD13, C12orf42, C19orf25, CALD1, CASP8, CDH12, CDH23, CFAP251, CHRM3, CNTNAP4, CORO2B, CRMP1, CRNKL1, CSMD1, CTNNA2, CYYR1, DGKB, DLGAP4, DNAAF11, DPP6, DUOXA1, DUSP16, ECHS1, EIF2AK4, ELAPOR2, ESF1, EVC, EVC2, FAM107B, FAM124A, FAM149A, FAM184A, FARS2, FBH1, FBN3, FBXO16, FYN, GABRG3, GID8, GNAL, GOLGA8A, GPR158, GPSM3, GRID2, HERC4, HIRA, HS1BP3, HS6ST3, IL1R1, INIP, IQCJ-SCHIP1, ITGA11, ITGB1, KARS1, KAT6B, KCNA2, KCNIP4, KCNK2, KCNQ5, KRT27, KYNU, LARGE1, LHFPL3, LRFN2, LRP1B, LSAMP, LYPD6B, MBNL2, ME3, MGST1, MICAL3, MICU3, MLIP, MRPS27, MSR1, MYO18B, MYO1B, MYT1L, NAA25, NETO2, NIFK, NTNG1, NWD1, OR2M2, OVOL2, PAG1, PAPSS2, PCDH9, PDGFRL, PIK3AP1, PKP1, PLB1, PLEKHA5, PLEKHG5, PLPP4, PPP1R14C, PRMT3, PRPSAP2, PRRC2C, PTPRB, RBM39, RFX3, RFX4, RIPOR2, ROBO1, ROR1, SCUBE1, SELENOI, SETD1B, SGCD, SLAMF1, SLC1A2, SLCO1A2, SLCO1B1, SLIT3, SMCO2, SNTG2, SPATS2L, SPEN, ST8SIA1, SYK, TACC2, TAF1C, TGFA, TLE2, TMEM117, TNNT3, TNS1, TNXB, TOX, TPRG1, TRAPPC9, TSHR, TYW1, UBE2V2, UBE3D, UBN1, USH2A, USP32, WASHC4, WDFY4, WDR27, ZC3HAV1, ZNF224, ZNF532, ZSCAN31

Column: pcbi.1012527.s001.xlsx-G_Sagittal_top_500-Overlapped_Gene
Genes (158): ABCA12, ACAD11, ADORA1, AEBP2, AGBL1, AGPAT4, AHCTF1, AIG1, ALPK3, ANK1, ANK2, ANKS1B, ARHGAP24, ARHGAP26, AXIN1, B3GAT2, BABAM2, BMAL1, CACNA1C, CACNB2, CCDC149, CCL8, CCR9, CD44, CDH12, CLDND1, CLIC5, CSMD1, CSMD2, CSMD3, CTNNA2, CUZD1, CYP3A5, CYP4Z1, DACH1, DCN, DDX60L, DENND1A, DHRS4, DLG2, DLGAP4, DPP6, DSCAM, DYM, DYNC2H1, DZIP3, ETFA, FAM107B, FAM124A, FBH1, FIRRM, GABRG3, GALNT17, GAREM1, GLIS3, GNAL, GPSM3, GRM1, GRM7, HS1BP3, KCNIP4, KCNK9, KCNQ3, KCNQ5, KCNU1, KIF26B, KITLG, LARP1, LDB2, LHFPL3, LRBA, LRRC4C, LYVE1, LZTFL1, MACROD2, MATN2, ME3, MEAF6, MEGF10, MGAM, MLIP, MREG, MTCH1, MYO1B, NCALD, NECAB2, NFIA, NFIB, NSD2, NUP98, OIT3, PAPSS2, PARP16, PCP4, PIK3CA, PITPNM3, PKP1, PLCB1, PLEKHA5, PPP2R2C, PRDM16, PRKCH, PRPSAP2, PTPRM, PTPRN2, PTPRQ, PXDNL, PZP, RAD51B, RBM39, RBMS3, RDX, RGS6, RIPOR2, RPL7L1, RPS6KC1, SELE, SENP7, SLC13A1, SLC15A1, SLC4A5, SLC9A9, SPATA13, SPEN, SRRT, STAMBP, STIP1, STK38L, SULT4A1, TAF1C, TBX15, TENM2, TNNT3, TOR1AIP2, TPK1, TPRG1, TRAPPC9, TRPM3, TSHR, TSHZ3, TTLL11, TTLL2, TTN, UBE3A, UBE3D, UBN1, UBXN11, UPP2, USP42, UTP20, WWOX, ZEB1, ZFYVE9, ZNF224, ZNF365, ZNF532, ZNF735, ZSCAN31

Column: pcbi.1012527.s001.xlsx-I_Overlap_by_MCC-Overlapped_Gene
Genes (18): ACAD11, ARHGAP24, BABAM2, CTNNA2, DLGAP4, FBH1, GPSM3, KCNIP4, KCNQ5, MYO1B, PAPSS2, PLEKHA5, PRPSAP2, RBM39, TAF1C, TNNT3, TPRG1, TSHR

Column: pcbi.1012527.s001.xlsx-J_Overlap_by_F1-Overlapped_Gene
Genes (19): ACAD11, ARHGAP24, BABAM2, CTNNA2, DLGAP4, DPP6, GABRG3, GPSM3, KCNIP4, KCNQ5, PAPSS2, PLEKHA5, PRPSAP2, RBM39, TAF1C, TNNT3, TRPM3, TSHR, ZSCAN31
